Paper: PMC12422824 (part 5 of 6)
Source: Rummagene, which extracts columns of genes from supplementary tables. Genes are given as human symbols even where the study used another organism, and not in the table's order.

Column: aging-17-8-206292-s005.xls-Table_S4d-Unnamed_1
Genes (1246): A1BG A2M ABCB4 ABCB6 ABCC4 ABCE1 ABHD14B ABI1 ABI3BP ABRACL ACAN ACLY ACO1 ACTB ACTG1 ACTN1 ACTN4 ACTR1A ACTR2 ACTR3 ADAM10 ADAMDEC1 ADAMTS13 ADAMTSL4 ADD1 ADD2 ADGRF5 ADGRG6 ADGRL4 ADH4 ADH5 ADIPOQ ADSL AFM AGR3 AGRN AGT AHCY AHNAK AHSG AK1 AKAP12 AKR7A2 ALAD ALB ALDH16A1 ALDOA ALDOB ALOX12 ALOX5 ALPL AMBP AMDHD2 AMOTL1 AMPD2 AMY1A AMY2B ANG ANGPT1 ANGPTL2 ANGPTL3 ANGPTL6 ANGPTL8 ANK1 ANKFY1 ANO6 ANPEP ANTXR1 ANTXR2 ANXA1 ANXA11 ANXA2 ANXA3 ANXA4 ANXA5 ANXA6 ANXA7 AOC3 AP2A1 AP2B1 AP2S1 APCS APEH APLP1 APMAP APOA1 APOA2 APOA4 APOA5 APOB APOBR APOC1 APOC3 APOC4 APOD APOE APOF APOH APOL1 APOL2 APOM APP APPL2 APRT AQR ARCN1 ARF6 ARG1 ARHGAP1 ARHGAP18 ARHGAP45 ARHGDIA ARHGDIB ARMC8 ARPC1B ARPC2 ARPC3 ARPC5 ARRB1 ARRDC1 ARSG ASAP1 ASAP2 ASPN ASS1 ATIC ATL3 ATP1A1 ATP1B3 ATP2A2 ATP2A3 ATP2B4 ATP2C1 ATP5F1A ATP5F1B ATP6AP1 ATP6AP2 ATP6V0A1 ATP6V0D1 ATP6V1A ATP6V1E1 ATRN AZGP1 AZU1 B2M B3GNT2 BANF1 BASP1 BCAM BCAP31 BCHE BGN BHMT BID BIN2 BLMH BLTP2 BLVRB BPIFB1 BRK1 BSG BST2 BTD BTK C16orf54 C1QA C1QB C1QC C1R C1RL C1S C1orf56 C2 C3 C4A C4B C4BPA C4BPB C5 C6 C7 C8A C8B C8G C9 CA1 CA2 CA4 CAB39 CAD CALCOCO1 CALHM5 CALML5 CALR CAMK2G CAMP CAND1 CANX CAP1 CAPN1 CAPNS1 CAPZA1 CAPZA2 CAPZB CARM1 CASP14 CASP3 CASS4 CAT CAVIN2 CBR1 CCM2L CCRL2 CCS CCT2 CCT3 CCT4 CCT5 CCT6A CCT7 CCT8 CD109 CD14 CD151 CD163 CD2 CD226 CD248 CD2AP CD34 CD36 CD37 CD38 CD44 CD46 CD47 CD48 CD53 CD55 CD58 CD59 CD5L CD6 CD69 CD81 CD82 CD84 CD9 CD99 CDA CDC42 CDC42BPB CDH1 CDH13 CDH23 CDH5 CDSN CEACAM1 CELSR2 CEMIP CES1 CES2 CETP CFD CFH CFHR1 CFHR2 CFHR3 CFHR4 CFHR5 CFI CFL1 CFP CHL1 CHMP2A CHMP6 CILP CKAP5 CKMT1A CLCA1 CLCN3 CLDN3 CLEC11A CLEC1B CLEC3B CLIC1 CLIC4 CLINT1 CLIP1 CLTA CLTB CLTC CLU CMIP CMPK1 CNDP1 CNDP2 CNN2 CNP CNPY3 CNTN1 COL12A1 COL18A1 COL1A1 COL1A2 COL28A1 COL2A1 COL3A1 COL4A1 COL4A2 COL6A1 COL6A2 COL6A3 COL6A6 COLEC10 COLEC11 COMP COPB1 CORO1A CORO1B CORO1C COTL1 CP CPB2 CPN1 CPN2 CPQ CR1 CR2 CRIP2 CRISP3 CRKL CRP CRTAC1 CSK CSPG4 CTSD CTSF CTSG CTSW CTTN CYB5R3 CYBRD1 CYFIP1 CYFIP2 DAAM1 DAPP1 DARS1 DBH DBNL DCD DCN DCTN1 DCTN2 DCTN3 DDI2 DDOST DEFA1 DERA DHX9 DIAPH1 DMBT1 DMKN DMTN DNAJA2 DNAJC13 DNAJC3 DNM1L DNM2 DOCK8 DOK2 DOK3 DPP3 DPP4 DPYSL2 DSG1 DSG2 DSP DSTN DUSP3 DYNC1H1 ECE1 ECM1 ECM2 EEA1 EEF1D EEF1G EEF2 EFEMP1 EHD1 EHD3 EIF2S1 EIF2S3 EIF3B EIF3I EIF4A1 ELOC EMILIN1 EMILIN2 EMILIN3 EML3 ENDOD1 ENG ENO1 ENTPD5 EPB41 EPB41L3 EPB42 EPS15L1 EPX ERBIN ERN1 ESAM ESD ESYT1 EZR F10 F11 F11R F12 F13A1 F13B F2 F5 F7 F8 F9 FAH FAM120A FAM151A FAM177A1 FAM3C FASN FAT1 FAT4 FBLN1 FBLN2 FBLN7 FBN1 FCAMR FCER1G FCGBP FCGR3A FCGR3B FCMR FCN1 FCN2 FCN3 FCRL5 FDPS FERMT3 FETUB FGA FGB FGFBP2 FGG FGL1 FGL2 FHL1 FHOD1 FKBP1A FLG2 FLII FLNA FLOT1 FLOT2 FN1 FN3K FSCN1 FSTL1 FTH1 FTL FYB1 FYN G6PD GABARAPL2 GANAB GAPDH GAPVD1 GC GCA GDI1 GDI2 GGA1 GGT1 GIT1 GLIPR2 GLO1 GLUL GMFG GMPPA GMPR GNA13 GNAI2 GNAI3 GNAQ GNAS GNAZ GNB1 GNB2 GNB4 GNB5 GNG11 GNG12 GNG2 GNG5 GNG7 GNPTG GOLM1 GP1BA GP1BB GP5 GP6 GP9 GPI GPLD1 GPRC5C GPX1 GPX3 GRAP2 GRB2 GRIPAP1 GRN GSN GSPT1 GSR GSTO1 GSTP1 GTF3C3 GZMM H4C1 HABP2 HAMP HAPLN1 HBA1 HBA2 HBB HBD HBG1 HBG2 HCLS1 HECTD3 HEG1 HGFAC HGS HLA-A HLA-B HLA-C HLA-DRB1 HMCN1 HMCN2 HNRNPK HP HPR HPRT1 HPX HRG HRNR HSD17B4 HSP90AA1 HSP90AB1 HSP90B1 HSPA5 HSPA8 HSPB1 HSPD1 HSPE1 HSPG2 HTRA1 HYOU1 ICAM1 ICAM2 ICAM3 IDH1 IGF2 IGF2R IGFALS IGFBP2 IGFBP3 IGFBP6 IGL IGLL1 IGLL5 IGSF8 IHH IL1RAP IL6ST ILK INF2 INHBC INHBE IQGAP2 ISLR IST1 ITGA1 ITGA11 ITGA2 ITGA2B ITGA4 ITGA5 ITGA6 ITGAL ITGAM ITGAV ITGB1 ITGB2 ITGB3 ITIH1 ITIH2 ITIH3 ITIH4 ITLN1 ITM2B JAM3 JCHAIN KALRN KCTD12 KEL KIAA0513 KIAA1549 KIF2A KLKB1 KMT2C KNG1 KPNB1 KRAS KRT1 KRT10 KRT14 KRT16 KRT17 KRT2 KRT33A KRT33B KRT36 KRT5 KRT6A KRT6B KRT77 KRT78 KRT9 KRTDAP KTN1 LAMA2 LAMA4 LAMA5 LAMB1 LAMB2 LAMC1 LAMC3 LAMP1 LAMP2 LAMTOR1 LAMTOR3 LAMTOR4 LAMTOR5 LAP3 LASP1 LBP LCAT LCK LCP1 LCP2 LDHA LDHB LDLR LGALS1 LGALS3 LGALS3BP LGALS9 LGALSL LHFPL2 LIMS1 LIPC LIPG LMAN1 LMAN2 LMNA LMNB1 LOC102723407 LOC102724971 LPA LPL LPP LRBA LRG1 LRP1 LRRC32 LRRC57 LTBP1 LTF LUM LY6G6F LY96 LYN LYVE1 LYZ M6PR MACF1 MADCAM1 MAGI2 MAMDC2 MAN1A1 MAN2A1 MAPK1 MAPRE1 MAPRE2 MARCKSL1 MARCO MASP1 MASP2 MATN2 MAVS MBL2 MBLAC2 MBP MCAM MDH1 MDH2 MEGF8 MFAP4 MFAP5 MFGE8 MGLL MGP MIF MINDY1 MLEC MME MMP9 MMRN1 MMRN2 MOGS MPL MPO MPP1 MPST MSN MSRA MST1 MTHFD1 MTPN MTTP MUC1 MUC16 MUC2 MUC5B MVP MYCT1 MYH9 MYL6 MYL9 MYLK MYO18A MYO1C MYO1F MYO1G MYOC NAP1L1 NAP1L4 NAPA NAPG NBEAL2 NCK2 NCKAP1 NCKAP1L NHERF1 NHERF2 NID1 NME3 NOTCH1 NOTCH2 NOTCH3 NOTCH4 NRBP1 NRGN NRP1 NT5E NUCB1 NUMA1 OAF OIT3 OLA1 OLFM1 OLFM4 ORM1 ORM2 OTUB1 P2RX1 P4HB PACSIN2 PAFAH1B1 PAFAH1B2 PAICS PARK7 PARVB PCBP1 PCBP2 PCDH12 PCDH18 PCMT1 PCOLCE PCSK6 PCSK9 PCYOX1 PCYOX1L PDCD10 PDCD6 PDCD6IP PDE3A PDE5A PDIA3 PDIA5 PDIA6 PDLIM1 PDLIM5 PDLIM7 PEAR1 PEBP1 PECAM1 PEF1 PEPD PF4 PF4V1 PFKL PFKP PFN1 PGAM1 PGD PGK1 PGLS PGLYRP2 PGM1 PGRMC1 PI16 PIGR PIN1 PIP PIP4K2A PKD1 PKHD1L1 PKLR PKM PLA2G7 PLCB3 PLEC PLEK PLG PLIN4 PLOD1 PLP2 PLS3 PLTP PLVAP PLXDC1 PLXDC2 PLXNA4 PLXNB1 PLXNB2 PNP PODXL PON1 PON3 POSTN PPA1 PPBP PPIA PPIB PPP1CA PPP1CB PPP1R12A PPP2R1A PPP6C PRDX1 PRDX2 PRDX4 PRDX5 PRDX6 PRG2 PRG4 PRKAA1 PRKACA PRKAR1A PRKAR2B PRKCB PRKCD PRKCSH PRKDC PROC PROCR PROS1 PROZ PRPS1 PRPS2 PRPSAP2 PRSS3 PRTN3 PSAP PSMA1 PSMA2 PSMA3 PSMA4 PSMA5 PSMA6 PSMA7 PSMB1 PSMB10 PSMB2 PSMB3 PSMB4 PSMB5 PSMB6 PSMB7 PSMB9 PSMC2 PSMC3 PSMC4 PSMC5 PSMD1 PSMD10 PSMD11 PSMD14 PSMD2 PSMD3 PSMD6 PSMD7 PSMD9 PSME1 PSME2 PSTPIP2 PTGDS PTGES3 PTGFRN PTGS1 PTPN11 PTPN12 PTPN6 PTPRA PTPRB PTPRC PTPRCAP PTPRF PTPRG PTPRJ PTPRZ1 PTTG1IP PTX3 PXDN PYCR3 PYGB PYGL PZP QSOX1 RAB10 RAB11B RAB13 RAB14 RAB18 RAB1A RAB1B RAB21 RAB27B RAB2A RAB32 RAB35 RAB5B RAB5C RAB6A RAB6B RAB7A RAB8A RAB8B RAC1 RAC2 RAD23B RALA RALB RAN RANBP1 RANBP10 RAP1B RAP1GAP2 RAP2B RARRES2 RARS1 RASA3 RASGRP2 RBP4 RDX RECK REEP5 REEP6 RELN RETN RGS10 RHAG RHOA RHOC RHOF RHOG RHOV RIPOR3 RNASE4 RNF11 RNF123 ROCK1 ROCK2 RP2 RPIA RPL14 RPL18 RPL4 RPL7 RPN1 RPS12 RPS13 RPS3 RPS4X RRAS RSU1 RTCB RTN4 RUNDC3A RUVBL1 RUVBL2 S100A11 S100A12 S100A4 S100A6 S100A7 S100A8 S100A9 SAA1 SAA2 SAA2-SAA4 SACM1L SAR1A SBSN SCARF1 SCGB3A1 SDCBP SDF4 SEC31A SELE SELL SELP SELPLG SERPINA1 SERPINA10 SERPINA3 SERPINA4 SERPINA5 SERPINA6 SERPINA7 SERPINB1 SERPINB6 SERPINB9 SERPINC1 SERPIND1 SERPINF1 SERPINF2 SERPING1 SFTPD SH3BGRL SH3BGRL2 SH3BGRL3 SHBG SKAP2 SLC11A2 SLC1A5 SLC2A1 SLC2A3 SLC2A4 SLC3A2 SLC44A1 SLC45A1 SLC4A1 SLC7A1 SMIM1 SNAP23 SNCA SND1 SNED1 SNTB1 SNX3 SOD1 SOD2 SORD SORL1 SORT1 SPARC SPARCL1 SPN SPP2 SPTA1 SPTAN1 SPTB SPTBN1 SRC SRGN SRI SSC5D ST13 ST3GAL6 ST6GALNAC1 ST8SIA4 STAB1 STAT3 STEAP3 STIP1 STK10 STK24 STK4 STOM STRAP STX11 STX4 STX7 STXBP2 STXBP3 SUSD1 SUSD3 SVEP1 SYTL4 TAGLN2 TALDO1 TAOK1 TAOK3 TBCA TBXAS1 TC2N TCP1 TDRP TF TFPI TFRC TGFB1 TGFB1I1 TGFBI TGM2 TGM3 THBS1 THBS3 THBS4 TJP2 TKT TLN1 TMEM212 TMOD1 TMOD3 TMSB10 TMSB4X TNC TNIK TNN TNXB TOR3A TPI1 TPM1 TPM3 TPM4 TPP2 TPT1 TRIM58 TSG101 TSKU TSPAN14 TSPAN18 TSPAN2 TSPAN32 TSPAN33 TSPAN9 TTN TTR TTYH3 TUBA1A TUBA1B TUBA1C TUBA4A TUBA8 TUBB TUBB1 TUBB3 TUBB4B TWF2 TXN TXNDC5 TXNL1 TYMP UACA UBA1 UBA7 UBASH3B UBE2L3 UBE2N UBE2O UBE2V1 UBE2V2 UBL4A UBR4 UFC1 UGGT1 UGP2 UNC13D UNC45A UPF1 USP14 USP9X VAMP7 VAMP8 VASP VAT1 VAV1 VCAM1 VCAN VCL VCP VIM VNN1 VNN2 VPS18 VPS29 VPS35 VSIR VTN VWA5A VWF WARS1 WASF2 WDR1 WDR37 WDR44 WDR91 XPO1 YARS1 YES1 YWHAB YWHAE YWHAG YWHAH YWHAQ YWHAZ ZNF185 ZNF621 ZYX ZZEF1

Column: aging-17-8-206292-s005.xls-Table_S4e-Unnamed_1
Genes (1148): A1BG A2M ABCB4 ABCB6 ABCE1 ABHD14B ABI1 ABI3BP ABRACL ACAN ACLY ACO1 ACTB ACTN1 ACTN4 ACTR1A ACTR2 ACTR3 ADAM10 ADAMDEC1 ADAMTS13 ADAMTSL4 ADD1 ADD2 ADGRF5 ADGRG6 ADGRL4 ADH4 ADH5 ADIPOQ ADSL AFM AGR3 AGRN AGT AHCY AHNAK AHSG AK1 AKAP12 AKR7A2 ALAD ALB ALDH16A1 ALDOA ALDOB ALOX12 ALPL AMBP AMDHD2 AMOTL1 AMPD2 AMY1A ANG ANGPT1 ANGPTL2 ANGPTL3 ANGPTL6 ANGPTL8 ANK1 ANKFY1 ANO6 ANPEP ANTXR1 ANTXR2 ANXA1 ANXA11 ANXA2 ANXA3 ANXA4 ANXA5 ANXA6 ANXA7 AP2A1 AP2B1 APCS APEH APLP1 APMAP APOA1 APOA2 APOA4 APOA5 APOB APOBR APOC1 APOC3 APOC4 APOD APOE APOF APOH APOL1 APOM APP APPL2 APRT ARCN1 ARG1 ARHGAP1 ARHGAP18 ARHGAP45 ARHGDIA ARHGDIB ARPC1B ARPC2 ARPC3 ARPC5 ARRB1 ARRDC1 ARSG ASAP1 ASAP2 ASPN ASS1 ATIC ATL3 ATP1A1 ATP2A2 ATP2A3 ATP2B4 ATP5F1A ATP5F1B ATP6AP1 ATP6V0A1 ATP6V0D1 ATP6V1A ATRN AZGP1 AZU1 B2M B3GNT2 BANF1 BASP1 BCAM BCAP31 BCHE BGN BID BIN2 BLMH BLVRB BPIFB1 BRK1 BSG BST2 BTD BTK C16orf54 C1QA C1QB C1QC C1R C1RL C1S C1orf56 C2 C3 C4A C4B C4BPA C4BPB C5 C6 C7 C8A C8B C8G C9 CA1 CA2 CA4 CAB39 CAD CALCOCO1 CALML5 CALR CAMK2G CAMP CANX CAP1 CAPN1 CAPNS1 CAPZA1 CAPZA2 CAPZB CARM1 CASP14 CASP3 CASS4 CAT CAVIN2 CBR1 CCRL2 CCS CCT2 CCT3 CCT4 CCT5 CCT6A CCT7 CCT8 CD109 CD14 CD151 CD163 CD2 CD226 CD248 CD2AP CD34 CD36 CD37 CD38 CD44 CD46 CD47 CD48 CD55 CD58 CD59 CD5L CD6 CD69 CD81 CD84 CD9 CD99 CDA CDC42 CDC42BPB CDH1 CDH23 CDH5 CEACAM1 CEMIP CES1 CES2 CETP CFD CFH CFHR1 CFHR2 CFHR3 CFHR4 CFHR5 CFI CFL1 CFP CHL1 CHMP2A CHMP6 CILP CKAP5 CKMT1A CLCA1 CLCN3 CLEC11A CLEC1B CLEC3B CLIC1 CLIC4 CLINT1 CLIP1 CLTA CLTB CLTC CLU CMIP CMPK1 CNDP1 CNDP2 CNN2 CNP CNPY3 CNTN1 COL12A1 COL18A1 COL1A1 COL1A2 COL28A1 COL2A1 COL3A1 COL4A1 COL4A2 COL6A1 COL6A2 COL6A3 COL6A6 COLEC10 COLEC11 COMP COPB1 CORO1A CORO1B CORO1C COTL1 CP CPB2 CPN1 CPN2 CPQ CR1 CR2 CRIP2 CRISP3 CRKL CRP CRTAC1 CSK CSPG4 CTSD CTSF CTSG CTSW CTTN CYB5R3 CYFIP1 DAAM1 DAPP1 DARS1 DBH DBNL DCD DCTN1 DCTN2 DCTN3 DDI2 DEFA1 DERA DHX9 DIAPH1 DMBT1 DMKN DMTN DNAJA2 DNAJC13 DNAJC3 DNM1L DNM2 DOK2 DOK3 DPP4 DPYSL2 DSG1 DSG2 DSP DSTN DUSP3 DYNC1H1 ECE1 ECM1 ECM2 EEA1 EEF1D EEF1G EEF2 EFEMP1 EHD1 EHD3 EIF2S1 EIF2S3 EIF3B EIF3I EIF4A1 EMILIN1 EMILIN2 EMILIN3 ENDOD1 ENG ENO1 ENTPD5 EPB41 EPB42 EPS15L1 EPX ERBIN ESAM ESD ESYT1 EZR F10 F11 F11R F12 F13A1 F13B F2 F5 F7 F8 F9 FAH FAM120A FAM151A FAM177A1 FASN FAT1 FAT4 FBLN1 FBLN2 FBLN7 FBN1 FCAMR FCER1G FCGBP FCGR3A FCGR3B FCN1 FCN2 FCN3 FCRL5 FERMT3 FETUB FGA FGB FGFBP2 FGG FGL1 FGL2 FHL1 FHOD1 FKBP1A FLG2 FLII FLNA FLOT1 FLOT2 FN1 FN3K FSCN1 FSTL1 FTH1 FTL FYB1 FYN G6PD GABARAPL2 GANAB GAPDH GC GCA GDI1 GDI2 GGT1 GIT1 GLIPR2 GLO1 GLUL GMFG GMPPA GMPR GNA13 GNAI2 GNAI3 GNAQ GNAS GNAZ GNB1 GNB2 GNB4 GNB5 GNG11 GNG12 GNG2 GNG5 GNPTG GOLM1 GP1BA GP1BB GP5 GP6 GP9 GPI GPLD1 GPRC5C GPX1 GPX3 GRAP2 GRB2 GRIPAP1 GRN GSN GSPT1 GSR GSTO1 GSTP1 H4C1 HABP2 HAPLN1 HBA1 HBB HBD HBG1 HCLS1 HECTD3 HEG1 HGFAC HGS HLA-A HLA-B HLA-C HLA-DRB1 HMCN1 HMCN2 HNRNPK HP HPR HPRT1 HPX HRG HRNR HSD17B4 HSP90AA1 HSP90AB1 HSP90B1 HSPA5 HSPA8 HSPB1 HSPD1 HSPG2 HTRA1 HYOU1 ICAM1 ICAM2 ICAM3 IDH1 IGF2 IGF2R IGFALS IGFBP2 IGFBP3 IGFBP6 IGL IGLL1 IGLL5 IGSF8 IHH IL1RAP IL6ST ILK INF2 INHBC INHBE IQGAP2 ISLR IST1 ITGA1 ITGA11 ITGA2 ITGA2B ITGA4 ITGA5 ITGA6 ITGAL ITGAM ITGAV ITGB1 ITGB2 ITGB3 ITIH1 ITIH2 ITIH3 ITIH4 ITLN1 JAM3 JCHAIN KALRN KCTD12 KEL KIAA1549 KIF2A KLKB1 KMT2C KNG1 KPNB1 KRAS KRT1 KRT10 KRT14 KRT16 KRT17 KRT2 KRT33A KRT36 KRT5 KRT6A KRT6B KRT77 KRT78 KRT9 KRTDAP KTN1 LAMA2 LAMA4 LAMA5 LAMB1 LAMB2 LAMC1 LAMC3 LAMP1 LAMP2 LAMTOR1 LAMTOR3 LAMTOR5 LAP3 LASP1 LBP LCAT LCP1 LCP2 LDHA LDHB LDLR LGALS1 LGALS3 LGALS3BP LGALS9 LGALSL LHFPL2 LIMS1 LIPC LIPG LMAN1 LMAN2 LMNA LMNB1 LOC102723407 LOC102724971 LPA LPL LPP LRBA LRG1 LRP1 LRRC32 LTBP1 LTF LUM LY6G6F LY96 LYN LYVE1 LYZ M6PR MACF1 MADCAM1 MAMDC2 MAN1A1 MAN2A1 MAPK1 MAPRE1 MAPRE2 MARCKSL1 MARCO MASP1 MASP2 MATN2 MAVS MBL2 MBLAC2 MCAM MDH1 MEGF8 MFAP4 MFAP5 MFGE8 MGLL MIF MLEC MME MMP9 MMRN1 MMRN2 MOGS MPL MPO MPP1 MPST MSN MST1 MTHFD1 MTPN MTTP MUC1 MUC16 MUC2 MUC5B MVP MYCT1 MYH9 MYL6 MYL9 MYLK MYO18A MYO1C MYO1F MYO1G NAP1L1 NAP1L4 NAPA NAPG NBEAL2 NCK2 NCKAP1 NCKAP1L NHERF1 NHERF2 NID1 NME3 NOTCH1 NOTCH2 NOTCH3 NOTCH4 NRBP1 NRGN NT5E NUCB1 NUMA1 OAF OIT3 OLFM1 OLFM4 ORM1 ORM2 OTUB1 P2RX1 P4HB PACSIN2 PAFAH1B1 PAFAH1B2 PAICS PARK7 PARVB PCBP1 PCDH12 PCDH18 PCMT1 PCOLCE PCSK6 PCSK9 PCYOX1 PCYOX1L PDCD10 PDCD6 PDCD6IP PDE3A PDE5A PDIA3 PDIA5 PDIA6 PDLIM1 PDLIM5 PDLIM7 PEAR1 PEBP1 PECAM1 PEF1 PEPD PF4 PF4V1 PFKL PFKP PFN1 PGAM1 PGD PGK1 PGLS PGLYRP2 PGM1 PGRMC1 PI16 PIGR PIN1 PIP PIP4K2A PKD1 PKHD1L1 PKLR PKM PLA2G7 PLCB3 PLEC PLEK PLG PLIN4 PLOD1 PLS3 PLTP PLVAP PLXDC1 PLXDC2 PLXNA4 PLXNB1 PLXNB2 PNP PODXL PON1 PON3 POSTN PPA1 PPBP PPIA PPIB PPP1CA PPP1R12A PPP2R1A PPP6C PRDX1 PRDX2 PRDX4 PRDX5 PRDX6 PRG2 PRG4 PRKAA1 PRKACA PRKAR1A PRKAR2B PRKCB PRKCD PRKCSH PRKDC PROC PROCR PROS1 PROZ PRPS1 PRPS2 PRPSAP2 PRTN3 PSMA1 PSMA2 PSMA3 PSMA4 PSMA5 PSMA6 PSMA7 PSMB1 PSMB10 PSMB2 PSMB3 PSMB4 PSMB5 PSMB6 PSMB7 PSMC2 PSMC3 PSMC4 PSMC5 PSMD1 PSMD10 PSMD11 PSMD14 PSMD2 PSMD3 PSMD6 PSMD7 PSMD9 PSME1 PSME2 PSTPIP2 PTGDS PTGES3 PTGFRN PTPN11 PTPN12 PTPN6 PTPRA PTPRB PTPRC PTPRCAP PTPRF PTPRG PTPRJ PTPRZ1 PTTG1IP PTX3 PXDN PYCR3 PYGB PYGL PZP QSOX1 RAB10 RAB11B RAB13 RAB14 RAB18 RAB1A RAB1B RAB21 RAB27B RAB2A RAB32 RAB35 RAB5C RAB6A RAB6B RAB7A RAB8A RAB8B RAC1 RAC2 RAD23B RALA RALB RAN RAP1B RAP1GAP2 RAP2B RARRES2 RARS1 RASA3 RASGRP2 RBP4 RDX RECK REEP5 RELN RETN RGS10 RHOA RHOC RHOF RHOG RIPOR3 RNASE4 RNF11 ROCK1 ROCK2 RP2 RPIA RPL14 RPL18 RPL4 RPL7 RPS12 RPS13 RPS4X RRAS RSU1 RTCB RUVBL1 RUVBL2 S100A11 S100A12 S100A4 S100A6 S100A7 S100A8 S100A9 SAA1 SAA2 SAA2-SAA4 SACM1L SAR1A SBSN SDCBP SDF4 SEC31A SELL SELP SELPLG SERPINA1 SERPINA10 SERPINA3 SERPINA4 SERPINA5 SERPINA6 SERPINA7 SERPINB1 SERPINB6 SERPINB9 SERPINC1 SERPIND1 SERPINF1 SERPINF2 SERPING1 SFTPD SH3BGRL SH3BGRL2 SH3BGRL3 SHBG SKAP2 SLC1A5 SLC2A1 SLC2A3 SLC2A4 SLC3A2 SLC44A1 SLC4A1 SLC7A1 SNAP23 SNCA SND1 SNED1 SNX3 SOD1 SOD2 SORD SORL1 SORT1 SPARC SPARCL1 SPN SPP2 SPTA1 SPTAN1 SPTB SPTBN1 SRC SRGN SRI SSC5D ST13 ST3GAL6 ST6GALNAC1 ST8SIA4 STAB1 STEAP3 STIP1 STK10 STK24 STOM STRAP STX11 STX4 STX7 STXBP2 STXBP3 SUSD1 SUSD3 SVEP1 SYTL4 TAGLN2 TALDO1 TAOK1 TAOK3 TBCA TBXAS1 TC2N TCP1 TF TFPI TFRC TGFB1 TGFB1I1 TGFBI TGM2 TGM3 THBS1 THBS3 THBS4 TJP2 TKT TLN1 TMEM212 TMOD1 TMOD3 TMSB10 TMSB4X TNC TNIK TNN TNXB TOR3A TPI1 TPM1 TPM3 TPM4 TPP2 TPT1 TRIM58 TSG101 TSKU TSPAN14 TSPAN18 TSPAN32 TSPAN33 TSPAN9 TTN TTR TTYH3 TUBA1B TUBA1C TUBA4A TUBA8 TUBB TUBB1 TUBB3 TUBB4B TWF2 TXN TXNDC5 TXNL1 TYMP UACA UBA1 UBA7 UBASH3B UBE2L3 UBE2N UBE2O UBE2V1 UBL4A UBR4 UFC1 UGGT1 UGP2 UNC13D UNC45A UPF1 USP9X VAMP7 VAMP8 VASP VAV1 VCAM1 VCAN VCL VCP VIM VNN1 VNN2 VPS18 VPS35 VSIR VTN VWF WARS1 WASF2 WDR1 WDR37 WDR44 WDR91 XPO1 YARS1 YES1 YWHAB YWHAE YWHAG YWHAH YWHAQ YWHAZ ZNF185 ZYX ZZEF1

Column: aging-17-8-206292-s005.xls-Table_S4f-Unnamed_1
Genes (90): A1BG AFM AGT AHSG ALB AMBP ANK1 ANPEP APOA1 APOA4 APOC1 APOC3 APOC4 APOE APOH APOL1 AZGP1 C1QA C1QB C1QC C1R C1S C8G CA2 CD5L CETP CFI CFP COL1A2 CP CPN1 CPN2 DEFA1 DNM2 F10 F2 F5 FCGBP GC HBA1 HBB HBD HLA-A HP HPR HPX IGLL5 ILK JCHAIN KNG1 KRT1 KRT10 KRT14 KRT2 KRT5 KRT6A KRT9 LGALS3BP LPA LRG1 NUCB1 ORM2 PCYOX1 PIGR PLG PRKAR1A PROC PSMA2 PXDN PZP RAB18 RAB6B RELN SAA2 SERPINA1 SERPINA7 SERPINC1 SERPINF1 SERPING1 SLC4A1 SPTA1 SPTB SSC5D SVEP1 TF TFRC TNC TTR UBE2O VWF

Column: aging-17-8-206292-s005.xls-Table_S4g-Unnamed_1
Genes (702): A1BG A2M ABCB9 ABI1 ABI3BP ABRACL ACAN ACLY ACTB ACTG1 ACTN1 ACTR2 ACTR3 ADAM10 ADAMDEC1 ADAMTS13 ADD2 ADGRF5 ADGRG6 ADIPOQ AFM AGR3 AGRN AGT AHSG AKAP12 ALAD ALB ALDOA ALOX12 AMBP AMY1A AMY2B ANG ANGPTL2 ANGPTL3 ANGPTL6 ANGPTL8 ANK1 ANO6 ANPEP ANTXR1 ANTXR2 ANXA1 ANXA11 ANXA2 ANXA4 ANXA6 ANXA7 APCS APEH APLP1 APMAP APOA1 APOA2 APOA4 APOA5 APOB APOC1 APOC3 APOC4 APOD APOE APOF APOH APOL1 APOL2 APOM APP ARF6 ARHGDIB ARPC1B ARPC2 ARPC3 ARPC5 ASAP2 ASPN ATP2A3 ATRN AZGP1 AZU1 B2M BASP1 BCHE BCL6 BIN2 BMP1 BNC2 BPIFB1 BSG C1QA C1QB C1QC C1QTNF3 C1R C1RL C1S C1orf56 C2 C3 C4A C4B C4BPA C4BPB C5 C6 C7 C8A C8B C8G C9 CA1 CA2 CALML5 CALR CAMP CAP1 CAPNS1 CAPZA1 CAPZA2 CAPZB CASP3 CAT CAVIN2 CCIN CCT2 CCT3 CCT4 CCT5 CCT6A CCT7 CCT8 CD109 CD14 CD151 CD226 CD248 CD34 CD36 CD37 CD4 CD44 CD47 CD53 CD55 CD59 CD5L CD63 CD81 CD9 CD99 CDC42 CDH5 CDHR2 CEMIP CES1 CETP CFH CFHR1 CFHR2 CFHR4 CFHR5 CFI CFL1 CFP CILP CLDN5 CLEC1B CLEC3B CLIC1 CLIC4 CLINT1 CLTA CLTC CLU CNDP1 CNN2 CNPY3 COL12A1 COL18A1 COL1A1 COL1A2 COL2A1 COL4A1 COL4A2 COL6A1 COL6A2 COL6A3 COLEC10 COLEC11 COMP COPA CORO1A CORO1B CORO1C COTL1 CP CPB2 CPN1 CPN2 CR1 CRISP3 CRP CRTAC1 CTSG CYFIP1 DBH DBNL DCD DCTN1 DCTN2 DEFA1 DIAPH1 DMBT1 DMTN DNM1L DNM2 DOK2 DPYSL2 DSTN ECE1 ECM1 EEA1 EFEMP1 EHD1 EHD3 EMILIN1 ENO1 EPB41 EPB42 EPX F10 F11 F11R F12 F13A1 F13B F2 F5 F7 F8 F9 FAM151A FAT1 FAT4 FBLN1 FBLN7 FBN1 FCAMR FCER1G FCGBP FCN1 FCN2 FCN3 FERMT3 FETUB FGA FGB FGFBP2 FGG FGL1 FGL2 FHL1 FHOD1 FKBP15 FKBP1A FLNA FLNC FLOT1 FLOT2 FN1 FSTL1 FYB1 FYN G6PD GANAB GAPDH GC GCA GDI1 GDI2 GGA1 GGT1 GLIPR2 GLUL GNAI2 GNAQ GNAZ GNB1 GNB2 GNB4 GNG11 GNG5 GNPTG GOLM1 GP1BA GP1BB GP5 GP6 GP9 GPI GPLD1 GPX1 GPX3 GRB2 GRN GSN GSTO1 GSTP1 H4C1 HABP2 HBA1 HBA2 HBB HBD HBG1 HBG2 HEG1 HGFAC HLA-A HLA-B HLA-C HMCN1 HMCN2 HP HPR HPX HRG HRNR HSP90AA1 HSP90AB1 HSP90B1 HSPA5 HSPA8 HSPB1 HSPG2 HTRA1 HYOU1 ICAM1 ICAM2 ICAM3 IGFALS IGFBP3 IGLL1 IGLL5 ILK INF2 INHBC INHBE ITGA11 ITGA2 ITGA2B ITGA5 ITGA6 ITGB1 ITGB2 ITGB3 ITIH1 ITIH2 ITIH3 ITIH4 ITLN1 ITM2B JAM3 JCHAIN KCTD12 KIAA1549 KIF2A KLKB1 KNG1 KRT1 KRT10 KRT13 KRT14 KRT16 KRT2 KRT5 KRT6A KRT6B KRT9 KRTDAP KTN1 LAMA2 LAMB1 LAMB2 LAMC1 LAMP2 LAMTOR1 LASP1 LBP LCAT LDHA LDHB LDLR LGALS3 LGALS3BP LGALSL LIMS1 LIPC LMAN2 LMNB1 LOC102723407 LOC102724971 LPA LPL LRG1 LRP1 LRRC32 LTBP1 LTF LUM LY6G6F LY96 LYN MAPRE2 MARCO MASP1 MASP2 MAVS MBL2 MFAP4 MFAP5 MFGE8 MIF MMP9 MMRN1 MMRN2 MOGS MPP1 MSN MST1 MTPN MTTP MUC1 MUC2 MUC5B MUC6 MVP MYCT1 MYH9 MYL6 MYL9 MYO18A NAP1L1 NAPA NCKAP1L NEDD8 NHERF1 NID1 NOTCH1 NOTCH2 NOTCH3 NRGN NUCB1 OAF OIT3 OLFM4 ORM1 ORM2 P2RX1 P4HB PACSIN2 PAFAH1B2 PARK7 PARVB PCBP1 PCDH12 PCDH18 PCMT1 PCOLCE PCSK6 PCSK9 PCYOX1 PCYOX1L PDCD10 PDCD6 PDCD6IP PDE3A PDIA3 PDIA6 PDLIM1 PEAR1 PECAM1 PEPD PF4 PF4V1 PFKL PFKP PFN1 PGD PGK1 PGLYRP2 PI16 PIGR PIP PKD1 PKHD1L1 PKLR PKM PLA2G7 PLEC PLEK PLG PLP2 PLTP PLXDC2 PLXNB1 PLXNB2 PM20D1 PNP PODXL POLR3F PON1 PON3 POSTN PPBP PPIA PPIB PPP2R1A PRDX1 PRDX2 PRDX6 PRG2 PRG4 PRKAR1A PROC PROS1 PRPS2 PRSS1 PRSS3 PSMA1 PSMA4 PSMA5 PSMA6 PSMC2 PSMD7 PSTPIP2 PTPN6 PTPRB PTPRC PTPRG PTPRJ PTPRZ1 PTTG1IP PTX3 PXDN PYGB PZP QSOX1 RAB10 RAB14 RAB1A RAB1B RAB21 RAB27B RAB5C RAB6B RAB7A RAB8A RABGEF1 RAC1 RAC2 RALB RAN RAP1B RAP2B RASA3 RASGRP2 RBP4 RELN RHOA ROCK2 RPL14 RSU1 RUNDC3A RUVBL1 S100A4 S100A7 S100A8 S100A9 SAA1 SAA2 SAA2-SAA4 SCGB3A1 SDCBP SDF4 SELL SELP SELPLG SEMG1 SERPINA1 SERPINA10 SERPINA3 SERPINA4 SERPINA5 SERPINA6 SERPINA7 SERPINB1 SERPINC1 SERPIND1 SERPINF1 SERPINF2 SERPING1 SFTPD SH3BGRL SH3BGRL3 SHBG SLC2A1 SLC2A3 SLC44A1 SLC4A1 SMIM1 SNAP23 SNCA SNED1 SORD SORT1 SPARCL1 SPN SPP2 SPTA1 SPTB SPTBN1 SRC SRGN SRI SSC5D ST6GALNAC1 STEAP3 STIP1 STOM STX11 STX7 STXBP2 SUSD1 SVEP1 SYTL4 TAGLN2 TALDO1 TAOK1 TAOK3 TCP1 TF TFPI TFRC TGFB1 TGFBI TGM2 THBS1 THBS3 THBS4 TKT TLN1 TMEM212 TMOD3 TMSB4X TNC TNN TNXB TPI1 TPM1 TPM3 TPM4 TPP2 TRIM58 TSPAN14 TSPAN2 TSPAN9 TTR TTYH3 TUBA1A TUBA1B TUBA1C TUBA4A TUBA8 TUBB TUBB1 TUBB4B TXN TXNDC5 TYMP UBE2V1 UBR4 UGGT1 UGP2 UNC13D VASP VCAM1 VCAN VCL VCP VNN1 VTN VWF WDR1 YWHAB YWHAE YWHAG YWHAH YWHAQ YWHAZ ZYX

Column: aging-17-8-206292-s005.xls-Table_S4h-Unnamed_1
Genes (594): A1BG A2M ABI3BP ACAN ACLY ACTB ACTN1 ACTR2 ACTR3 ADAM10 ADAMDEC1 ADAMTS13 ADD2 ADGRF5 ADGRG6 ADIPOQ AFM AGR3 AGRN AGT AHSG AKAP12 ALAD ALB ALDOA ALOX12 AMBP AMY1A AMY2B ANG ANGPTL3 ANGPTL6 ANGPTL8 ANK1 ANO6 ANPEP ANTXR1 ANTXR2 ANXA11 ANXA2 ANXA4 ANXA6 ANXA7 APCS APLP1 APMAP APOA1 APOA2 APOA4 APOA5 APOB APOC1 APOC3 APOC4 APOD APOE APOF APOH APOL1 APOM APP ARHGDIB ARPC1B ARPC2 ARPC3 ARPC5 ASPN ATP2A3 ATRN AZGP1 B2M BASP1 BCHE BCL6 BIN2 BMP1 BPIFB1 BSG C1QA C1QB C1QC C1QTNF3 C1R C1RL C1S C1orf56 C2 C3 C4A C4B C4BPA C4BPB C5 C6 C7 C8A C8B C8G C9 CA1 CA2 CALR CAMP CAP1 CAPZA1 CAPZA2 CAPZB CAT CAVIN2 CCT2 CCT3 CCT4 CCT5 CCT6A CCT7 CCT8 CD109 CD14 CD151 CD226 CD248 CD34 CD36 CD44 CD47 CD53 CD55 CD59 CD5L CD81 CD9 CD99 CDC42 CDH5 CEMIP CES1 CETP CFH CFHR1 CFHR2 CFHR4 CFHR5 CFI CFL1 CFP CLEC1B CLEC3B CLIC1 CLIC4 CLTA CLTC CLU CNDP1 CNN2 COL12A1 COL18A1 COL1A1 COL1A2 COL2A1 COL4A1 COL4A2 COL6A1 COL6A2 COL6A3 COLEC10 COLEC11 COMP CORO1A CORO1B CORO1C COTL1 CP CPB2 CPN1 CPN2 CR1 CRISP3 CRP CRTAC1 CTSG CYFIP1 DBH DBNL DCD DCTN2 DEFA1 DIAPH1 DMBT1 DNM1L DSTN ECE1 ECM1 EFEMP1 EHD1 EHD3 EMILIN1 ENO1 EPB41 EPB42 EPX F10 F11 F11R F12 F13A1 F13B F2 F5 F7 F8 F9 FAM151A FAT1 FAT4 FBLN1 FBN1 FCER1G FCGBP FCN1 FCN2 FCN3 FERMT3 FETUB FGA FGB FGFBP2 FGG FGL1 FHL1 FHOD1 FKBP1A FLNA FLNC FLOT1 FLOT2 FN1 FSTL1 FYB1 G6PD GANAB GAPDH GC GDI1 GGT1 GLIPR2 GNAI2 GNAQ GNAZ GNB1 GNB4 GNG11 GNG5 GOLM1 GP1BA GP1BB GP5 GP6 GP9 GPI GPLD1 GPX1 GPX3 GRB2 GSN GSTO1 GSTP1 H4C1 HABP2 HBA1 HBB HBD HBG1 HEG1 HGFAC HLA-A HLA-B HMCN1 HMCN2 HP HPR HPX HRG HRNR HSP90AA1 HSP90AB1 HSPA5 HSPA8 HSPB1 HSPG2 HTRA1 ICAM1 ICAM2 IGFALS IGFBP3 IGLL1 IGLL5 ILK INHBC INHBE ITGA11 ITGA2 ITGA2B ITGA5 ITGA6 ITGB1 ITGB2 ITGB3 ITIH1 ITIH2 ITIH3 ITIH4 ITLN1 ITM2B JAM3 JCHAIN KCTD12 KIF2A KLKB1 KNG1 KRT1 KRT10 KRT14 KRT16 KRT2 KRT5 KRT6A KRT6B KRT9 KRTDAP LAMA2 LAMB1 LAMB2 LAMC1 LAMTOR1 LASP1 LBP LCAT LDHA LDHB LDLR LGALS3 LGALS3BP LGALSL LIMS1 LMAN2 LMNB1 LOC102723407 LOC102724971 LPA LPL LRG1 LRP1 LTBP1 LTF LUM LY6G6F LY96 LYN MAPRE2 MARCO MASP1 MASP2 MBL2 MFAP5 MFGE8 MIF MMRN1 MMRN2 MPP1 MSN MST1 MTPN MTTP MUC1 MUC5B MVP MYH9 MYL6 MYL9 MYO18A NAP1L1 NCKAP1L NHERF1 NID1 NOTCH1 NOTCH2 NOTCH3 NRGN NUCB1 OAF OIT3 ORM1 ORM2 P4HB PACSIN2 PARK7 PARVB PCBP1 PCDH18 PCMT1 PCSK6 PCSK9 PCYOX1 PDCD10 PDCD6IP PDIA3 PEAR1 PECAM1 PF4 PF4V1 PFKP PFN1 PGD PGK1 PGLYRP2 PI16 PIGR PIP PKD1 PKHD1L1 PKLR PKM PLA2G7 PLEC PLEK PLG PLTP PLXDC2 PLXNB1 PLXNB2 PM20D1 PNP PODXL PON1 PON3 POSTN PPBP PPIA PRDX1 PRDX2 PRDX6 PRG2 PRG4 PRKAR1A PROS1 PRPS2 PRSS1 PSMA1 PSMA4 PSMA5 PSMA6 PTPN6 PTPRB PTPRC PTPRJ PTPRZ1 PTX3 PXDN PYGB PZP QSOX1 RAB10 RAB14 RAB1A RAB1B RAB21 RAB27B RAB5C RAB6B RAB7A RAB8A RAC1 RAC2 RALB RAN RAP1B RAP2B RASA3 RASGRP2 RBP4 RELN RHOA ROCK2 RSU1 S100A4 S100A7 S100A8 S100A9 SAA1 SAA2 SAA2-SAA4 SDCBP SELL SELP SELPLG SERPINA1 SERPINA10 SERPINA3 SERPINA4 SERPINA5 SERPINA6 SERPINA7 SERPINB1 SERPINC1 SERPIND1 SERPINF1 SERPINF2 SERPING1 SFTPD SH3BGRL3 SHBG SLC2A1 SLC2A3 SLC44A1 SLC4A1 SNAP23 SNCA SNED1 SORT1 SPARCL1 SPP2 SPTA1 SPTB SPTBN1 SRC SRGN SRI SSC5D STEAP3 STOM STX11 STX7 STXBP2 SUSD1 SVEP1 SYTL4 TAGLN2 TALDO1 TAOK3 TCP1 TF TFPI TFRC TGFB1 TGFBI TGM2 THBS1 THBS3 THBS4 TKT TLN1 TMEM212 TMSB4X TNC TNN TNXB TPI1 TPM1 TPM3 TPM4 TPP2 TRIM58 TSPAN9 TTR TTYH3 TUBA1B TUBA1C TUBA4A TUBA8 TUBB TUBB1 TUBB4B TXN TXNDC5 TYMP UBE2V1 UGP2 UNC13D VASP VCAM1 VCAN VCL VCP VNN1 VTN VWF WDR1 YWHAB YWHAE YWHAG YWHAH YWHAQ YWHAZ ZYX

Column: aging-17-8-206292-s005.xls-Table_S4i-Unnamed_1
Genes (100): A1BG ACAN AFM AGT AHSG ALB ANK1 ANPEP APOA1 APOA4 APOC1 APOC3 APOC4 APOE APOH APOL1 AZGP1 C1QA C1QB C1QC C1R C1S CD5L CETP CFI CFP COL1A2 CORO1C CP CPN1 CPN2 CYFIP1 DBH DEFA1 EPB42 F10 F2 F5 F8 FCGBP GC GPLD1 HBA1 HBB HBD HLA-B HP HPR HPX HRNR HSPA8 IGLL5 ILK ITGA11 ITIH4 JCHAIN KLKB1 KNG1 KRT1 KRT10 KRT14 KRT16 KRT2 KRT5 KRT6A KRT9 LBP LGALS3BP LPA LRG1 LUM MBL2 NUCB1 ORM1 ORM2 PF4 PF4V1 PIGR PLG PSMA1 PXDN PZP RBP4 RELN SERPINA1 SERPINA7 SERPINC1 SERPIND1 SERPINF1 SERPING1 SHBG SPTB SSC5D STEAP3 SVEP1 TF TNC TTR VCP VWF

Column: aging-17-8-206292-s008.xls-Table_S7-Unnamed_1
Genes (14): AHSG ALB APOE ATP1A1 AZGP1 F2 LUM PLG SERPINA3 SERPINC1 SERPING1 SVEP1 TF TNC

Column: aging-17-8-206292-s008.xls-Table_S7-Unnamed_5
Genes (571): AARS1 ABHD14A ACP5 ACYP2 ADAMTS5 ADGRF5 ADIPOQ ADM AGER AGRP AKT2 ANGPT1 ANOS1 ANP32A ANP32B APEX1 ARFGAP2 ARFIP1 ARHGAP25 ARHGDIB ARHGEF1 ARHGEF2 ARPP19 ARSK ART3 ASAP2 ASCC1 ASIP ASL ASPN ATAD1 B2M B3GNT2 BCL2 BCL2A1 BDNF BID BOC BPGM BPI C11orf68 C1QBP C1orf56 C2orf66 C4B C4BPA C6 C9 CA10 CA3 CACYBP CAMK2B CAPG CARS1 CBL CBS CCDC80 CCL11 CCL14 CCL15 CCL16 CCL17 CCL18 CCL19 CCL2 CCL23 CCL28 CCL3 CCL5 CCL7 CCN3 CCNC CD163 CD209 CD33 CD40 CD47 CDH5 CDK8 CDNF CDON CDY1 CELF2 CFC1 CFD CFI CGA CHCHD10 CHGA CHGB CHI3L1 CHIT1 CHMP3 CHRDL1 CHST15 CILP CIRBP CLEC4M CLIC5 CLMP CLSTN3 CMA1 CMPK1 CNDP1 CNTFR CNTN2 COL28A1 COX6C CREB3L4 CREBBP CRKL CROT CRP CSDE1 CSF2RB CSK CSMD2 CSRP2 CSRP3 CST3 CTSH CTSS CTSV CTSZ CUL4B CX3CL1 CXCL1 CXCL10 CXCL11 CXCL12 CXCL13 CXCL16 CXCL8 CXCL9 CYB5A CYP3A4 DBNL DCTPP1 DDX39B DES DGKB DIABLO DKK1 DKK4 DLL1 DNAJB12 DNAJB2 DNAJC17 DPT DSC2 DUSP3 EDA2R EFNA4 EFNA5 EFNB2 EFNB3 EGF EIF1AD EIF3G EIF3J EIF4B EIF5 ELK3 EMID1 EPO ERBB3 ERBB4 ERLEC1 ERP29 ESAM ESM1 EWSR1 FABP1 FABP3 FABP4 FAM3B FAM3D FBP1 FCGR1A FGF6 FGF7 FGF8 FHIT FKBP2 FKBP7 FLRT2 FLRT3 FRZB FSHB FSTL3 FTCD FUT5 FUT9 GAA GABARAPL1 GALP GAS1 GCG GDF11 GDF5 GEM GET3 GFRA1 GFUS GGA1 GGA3 GHR GLO1 GMFG GNLY GNPNAT1 GOLM1 GPT GPX7 GRB2 GREM2 GSK3B GTF2I H2AZ1 HAVCR1 HAVCR2 HBEGF HCAR2 HDGFL2 HDHD2 HDLBP HIBCH HINT1 HMGB1 HMGB2 HMGCS1 HNRNPAB HNRNPDL HPGD HS3ST3A1 HSD17B10 HTATIP2 IBSP IGBP1 IGF1 IGFBP2 IGFBP6 IGLL1 IL13RA1 IL15RA IL16 IL17F IL17RC IL18BP IL1R2 IL1RN IL22RA2 IL3RA IL5RA IL6 ING1 INHBA ITIH1 ITPRIPL1 JAM2 JAM3 JPH1 KCNE5 KDR KITLG KLK11 KLK12 KLK3 KLK6 KLK7 KLRC3 KRT18 L1CAM LAG3 LANCL2 LAYN LEP LGALS4 LGALS9 LGMN LHB LIFR LILRB2 LMNB1 LONP1 LRP1B LRPAP1 LRPPRC LRRK2 LST1 LTA LTA4H LTB LTBP4 MAP2K3 MAPK14 MAPK8 MAZ MB MCTS1 MDK MESD MFAP5 MLEC MLN MLYCD MMP12 MMP7 MMP9 MMRN2 MPIG6B MPO MPP7 MPZ MRC1 MSMP MSR1 MT1F MTHFS MUSK NAAA NAB1 NADK NAGPA NBL1 NBR1 NDUFB4 NEGR1 NEO1 NET1 NFASC NGFR NLRP4 NPDC1 NPFF NPIPB3 NPPA NPPB NPW NR1D2 NRXN1 NRXN3 NSDHL NTN1 NTRK3 NUDC NUDT12 NUDT16L1 NUDT3 NUDT8 NUDT9 OLFML3 PABPC3 PAFAH1B3 PAIP1 PAK4 PAPSS1 PC PCBD1 PCDHAC2 PCDHB2 PDCD5 PDE2A PDE4D PDGFA PDGFB PDGFD PDXP PECAM1 PFDN5 PGF PIANP PIK3CG PIN4 PIR PKLR PLA2G2A PLAUR PLBD1 PLCG1 PLEK PMEL PMVK POMC POR PPARA PPBP PPID PPIH PPIL1 PPP2R5A PPT1 PPY PRELP PRKCA PRKCB PROC PRSS1 PRSS22 PRSS27 PTEN PTGDS PTGFRN PTHLH PTK6 PTN PTPN4 PTPN7 PURA PUS1 QDPR RAD23A RANBP3 RARRES2 RBM3 RBM39 RDH16 REG4 RELB RELT RET RETN REXO2 RIC3 RIDA RMDN1 RNASE1 RNASE3 RNASE4 ROR1 ROR2 RPIA RRM2B RSPO3 RSPO4 RUFY1 S100A12 S100A4 S100A9 SAP30 SAXO6 SCARF2 SCGB2A1 SDF2L1 SDHAF2 SECTM1 SELENOS SELL SELP SELPLG SEMA3E SEMG2 SEPHS1 SERPINA10 SERPINA5 SET SGTA SH3BP2 SHC1 SHH SIAE SIGLEC11 SIGLEC12 SIGLEC7 SIRPB2 SIRT5 SLC14A2 SLC27A2 SLC35G2 SLC4A8 SLC5A8 SLC6A14 SLPI SMAD2 SMAD4 SMAP1 SMC3 SMOC1 SNCA SNRPA SNU13 SNX1 SNX4 SNX8 SOD1 SOD3 SORBS3 SOST SPARCL1 SPATA20 SPINK5 SPINT2 SPON1 SPP1 SRC SRSF6 SRSF7 SSB SSMEM1 SST STAT3 STAU1 STMN3 STOML2 SUMO3 SYT11 TAX1BP3 TBCA TBCE TBXAS1 TEX29 TFF2 TFPI THYN1 TIE1 TIMP4 TINAGL1 TIRAP TLN2 TLR1 TMEM132A TMEM132B TMEM87B TMIE TMOD1 TMPO TNFRSF10D TNFRSF11A TNFRSF19 TNFRSF1A TNFRSF1B TNFRSF8 TNFSF14 TNFSF15 TNNI3 TNNT2 TNXB TOR1AIP1 TPSB2 TPT1 TRA2B TREM1 TST TTN TWSG1 TXNDC12 TXNDC15 TYK2 UBB UBC UBE2G2 UBE2I UBE2V1 UBQLN4 UBXN4 UFC1 UFM1 UGT1A6 UNC5C VAV3 VEGFA VEGFD VIT VPS29 WFDC2 WFDC3 WNK3 ZAP70 ZHX3 ZNF18 ZYX
